Source: Rummagene, which extracts columns of genes from supplementary tables. Genes are given as human symbols even where the study used another organism, and not in the table's order.

Genes (20): ABL1, AKT2, CASP6, CASP7, CAV1, CDKN1B, CTNNB1, ERBB2, ERBIN, GJA1, HDAC4, HSP90AA1, JAK2, MAPK7, PDLIM7, PGF, PTK2, SMAD4, TEAD1, TP63
Column: 42003_2025_9049_MOESM2_ESM.pdf-2-Hypo_VEH_SIV

Genes (21): APBB1, ARFIP2, BAX, C5AR1, CAPN10, CCR7, CX3CR1, CXCL12, CXCR1, FFAR3, GPR17, GRM3, HCAR1, HIF1A, MAP1B, MBP, P2RY13, PDK4, PTGER3, SYN1, TBP
Column: 42003_2025_9049_MOESM2_ESM.pdf-2-Hyper_VEH_SIV

Genes (21): ADRB3, CACNA2D1, GNRH1, GPR35, GPR37, GPR85, HSPG2, IL1B, LPAR4, NAPB, NLGN4X, NRXN1, PRLHR, PTGER4, PTPA, RXFP1, RXFP3, SLC6A4, SNAP25, SSTR2, SSTR3
Column: 42003_2025_9049_MOESM2_ESM.pdf-2-Hypo_VEH_SIV_ART

Genes (10): AGER, BCL2, CASP3, CCL2, HLA-E, IFNA4, IL10, IL12A, IL12B, IL18
Column: 42003_2025_9049_MOESM2_ESM.pdf-7-Unnamed_0

Genes (10): AGER, BCL2, CASP3, CCL2, HLA-E, HMOX1, IL10, IL12A, IL12B, IL18
Column: 42003_2025_9049_MOESM2_ESM.pdf-7-Unnamed_1

Genes (10): ACVR1, BCL2, BMPR2, CCL3, CXCL10, CXCL12, ELP1, HMOX1, IL12A, IL1B
Column: 42003_2025_9049_MOESM2_ESM.pdf-7-Unnamed_2

Genes (72): ACVR2A, AGER, AKT2, APH1B, B2M, BACE1, BCL2, BDNF, BIRC5, CALB2, CCL2, CD80, CD86, CHP1, CNTF, CREB1, CREB3L1, CREB3L2, CX3CL1, CX3CR1, CXCL10, GABRA1, GABRA3, GABRA4, GABRA6, GABRB1, GABRD, GABRG2, GJB1, GRIN1, GRIN2A, GRIN2B, HLA-B, HLA-DPA1, HLA-DPB1, HLA-DQA2, HLA-DRA, HLA-G, HMGB1, IFNGR2, IL18, JUN, KCNJ5, MAP2K4, MAPK1, MAPK13, MAPK14, MAPK4, MAPK8, MAPT, MFGE8, MYD88, NFATC1, NFATC2, PIK3R2, PLA2G2D, PLA2G2F, PLA2G4E, PLA2G4F, PLA2G6, PPP3CC, PPP3R2, PYCARD, RAC2, RELA, SLC6A11, STAT1, TGFB1, TGFBR2, TNF, TNFRSF1A, WNT1
Column: 42003_2025_9049_MOESM5_ESM.xlsx-Sheet1-Supplementary_Data_2_Target_genes_of_miRNAs_related_to_neurotransmitters_other_nervous_system_and_pathogen_influenced_signaling_pathways

Genes (63): AGER, ATF2, BACE1, CALB2, CASP3, CASP8, CCL5, CD200, CD200R1, CD40, CD80, CD86, CHP1, CNTF, CX3CR1, CXCL12, CYBB, FAS, FASLG, GABRA3, GABRA4, GABRE, GABRQ, GABRR1, GABRR3, GDNF, GJB1, GRIN2B, HLA-A, HLA-DMA, HLA-DPA1, HLA-E, IFNA4, IFNGR2, IKBKB, IKBKE, IL18, IRAK3, JUN, KCNJ3, KCNJ5, KCNJ9, KLK3, MAPK10, MAPK14, MAPK4, MAPT, NFATC2, PLA2G2D, PLA2G2E, PLA2G2F, PLA2G3, PLA2G4F, PLCG1, PPP3CB, PPP3R2, S100G, TGFB1, TGFBR1, TICAM1, TIRAP, TLR10, ZBTB12
Column: 42003_2025_9049_MOESM5_ESM.xlsx-Sheet1-Unnamed_1

Genes (86): ACVR1C, APH1A, B2M, BACE1, BCL2, BDNF, BIRC3, CALB2, CASP3, CCL2, CCL3, CD200R1, CD80, CD86, CREB3L1, CREB3L3, CSF1R, CX3CL1, CX3CR1, CXCL10, CXCL12, ELP1, FAS, FASLG, GABRA1, GABRA3, GABRA4, GABRA5, GABRB1, GABRD, GABRG2, GDNF, GJB1, GRIN1, GRIN2A, GRIN2B, GRIN2D, GRINA, HLA-B, HLA-DQA2, HLA-DRA, HLA-G, HMOX1, IL10, IL6, IRAK1, IRAK2, KCNJ6, MAPK1, MAPK12, MAPK14, MAPK4, MAPK6, MAPK8, MAPT, MFGE8, MYD88, NFATC2, NGF, PLA2G2D, PLA2G2F, PLA2G3, PLA2G4F, PPP3CA, PPP3CC, PPP3R2, PRKCG, PSENEN, PTGS2, PYCARD, RAC1, RAC2, S100B, SLC6A1, SNCA, STAT1, TGFB1, TGFB2, TGFBR1, TGFBR2, TGFBR3, TICAM1, TLR4, TNF, TNFRSF1A, WNT1
Column: 42003_2025_9049_MOESM5_ESM.xlsx-Sheet1-Unnamed_3

Genes (6): ADORA1, CD40, GDNF, GRIN2B, HLA-DMA, HLA-DPA1
Column: 42003_2025_9049_MOESM5_ESM.xlsx-Sheet1-Unnamed_4

Genes (60): ATF2, BCL2, BIRC5, BMPR2, CALB1, CASP8, CCL2, CCL5, CHP1, CNTF, CREB3L3, CTNNB1, CXCL10, CXCL12, FASLG, GABRA1, GABRA4, GABRB1, GABRQ, GRIA1, GRIN1, GRIN2B, GRIN2D, HLA-DMA, HLA-DMB, HLA-DOB, HLA-DQA1, HLA-DQB2, HLA-DRB1, ICAM1, IFNG, IKBKB, IL12A, IL12B, IL34, IRAK1, KCNJ5, KCNJ6, MAP2K4, MAPK1, MAPK14, MAPK4, NFKB2, NLRP3, NOS2, PIK3C2G, PIK3R3, PLA2G1B, PLA2G4B, PLA2G4C, PSEN1, RAC3, S100B, SLC6A1, STAT1, TGFB2, TICAM1, TIRAP, TLR10, VCAM1
Column: 42003_2025_9049_MOESM5_ESM.xlsx-Sheet1-Unnamed_7

Paper: PMC12644866
